Paper: PMC10758261
Source: Rummagene, which extracts columns of genes from supplementary tables. Genes are given as human symbols even where the study used another organism, and not in the table's order.

Column: ppat.1011576.s008.docx-0-Antigen_Target
Caption: (**S3 Table**)  Antibodies used for flow cytometry.(DOCX)  Click here for additional data file
Genes (11): CD4, CSF1R, CXCR2, CXCR4, FCGR1A, ICAM1, IL17A, IL22, MADCAM1, PECAM1, PTPRC
